Paper: PMC11905879
Source: Rummagene, which extracts columns of genes from supplementary tables. Genes are given as human symbols even where the study used another organism, and not in the table's order.

Column: EM-66-22-s001.xlsx-TableS2-Gene_Name
Genes (15): ANK3, ANKRD11, AUTS2, CS, G0S2, HSP90AA1, IL2RB, MED13L, METTL9, PSMC3, RHCG, STAT3, TRAPPC4, WBP1L, ZNF490

Column: EM-66-22-s001.xlsx-TableS3-Gene_Name
Genes (5): ASB1, GGT7, NRF1, PLPP5, SCARB1

Column: EM-66-22-s001.xlsx-TableS4-Gene_Name; EM-66-22-s001.xlsx-TableS6-Gene_Name
Genes (432): A4GALT, ABCG1, ABHD14B, ABR, ACSL6, ACTR3, ADCY10, ADD2, ADGRB2, ADGRG1, AGO2, AGPS, AGTRAP, AHDC1, ALDH3B1, AMZ1, ANK2, ANKRD17, ANKRD45, ANKS1A, APOA2, APP, ARC, ARHGAP26, ARHGAP45, ARMC6, ARMH3, ASGR1, ASIC2, ATG13, ATXN10, AZU1, BAG6, BAIAP3, BANP, BATF3, BBS2, BCAM, BDH2, BEST4, BLMH, BLOC1S2, BRD2, BTAF1, BTF3, C1orf105, C3orf22, C6orf120, CALCR, CAMK1, CAMK2D, CARS1, CBFA2T3, CCDC12, CCDC190, CCDC85C, CD81, CDC25B, CDH11, CDH23, CDK15, CDR2, CELF2, CEP152, CEP290, CFAP74, CHD9, CHUK, CINP, CLEC16A, CMTM5, CNGB1, CNN1, CNTN5, COPB2, COPS7B, CORO2B, CTBP1, CTBP2, CUX1, CWF19L1, CXXC1, DAB1, DAB2, DAPP1, DDB1, DDHD1, DDX28, DEAF1, DEFB118, DENND1A, DGAT1, DHX34, DMXL2, DNASE1L2, DOCK2, DOCK3, DOK3, DOT1L, DPF1, DPP9, DRC11L, DUOX2, DUSP3, EAF1, EGFLAM, EGFR, EIF6, ESR1, F5, FAM169A, FAM53A, FBN2, FBRS, FCRL3, FGF8, FNDC3A, FOXN3, FRMD4A, FTO, FUT1, FYCO1, FYN, GAA, GABRR3, GALNS, GALNT9, GAP43, GATA2, GATAD2A, GET4, GFI1B, GIGYF1, GIMAP8, GLI3, GNG7, GOLPH3L, GP5, GPC5, GPC6, GPHB5, GPX1, GRAMD1A, GRAMD1B, GRAMD2B, GRIK2, GRIK3, GRIK5, GRK2, GRM3, GSDMB, GSG1L, GSS, GSTO2, GTPBP1, GTPBP3, H4C7, HCRT, HDAC4, HIF3A, HMCN2, HMOX2, HOMER3, HOXC8, HS3ST2, HSPB8, IKZF1, IL17RD, IL19, IL6R, ILK, IMMP2L, INSL6, INTS9, IQCC, ISM1, ITGAE, KAT6B, KCNE3, KCNIP1, KIDINS220, KIF1C, KIRREL3, KLC1, KLHL42, KLK11, KRT31, LAPTM5, LBR, LCE6A, LCN6, LDB3, LGALS1, LRG1, LRMDA, LTBR, LYST, M1AP, MAD1L1, MAEA, MAML3, MAN2C1, MAP3K10, MAP3K11, MAPK10, MAPK9, MAST1, MAU2, MBD2, MED12L, MEGF6, MEIS3, MGST3, MISP, MLNR, MMP16, MON1A, MPIG6B, MPRIP, MRI1, MSH4, MSI1, MTUS2, MXI1, MXRA8, MYBPHL, MYC, MYH3, MYO18A, MYO18B, MYO1D, MYO1E, MYO9B, MYOZ1, MYT1, NAV2, NCK2, NDRG1, NDUFS8, NEBL, NECTIN1, NEDD4L, NFE2L2, NHERF2, NHLRC4, NLRP3, NOAZFP, NOD2, NPFFR2, NR1I2, NR4A1, NTNG2, NTRK1, OGFR, OR10Q1, OR2AG1, OTOG, PABPC4L, PACS1, PAK4, PAPLN, PAX8, PC, PDE1C, PDE9A, PEAR1, PEPD, PER1, PEX14, PFKP, PGLS, PGS1, PHACTR1, PIAS4, PIK3C2G, PIK3R1, PKIG, PLD3, PLIN5, PNKD, PNPLA7, PODXL, POMT2, PPP1R7, PPP2R2C, PRDM16, PRDM8, PRH2, PRKCB, PRKCZ, PROSER2, PRR5, PRRX1, PSMF1, PTHLH, PTPN3, PWWP2B, PXK, R3HDM2, RAB34, RAB42, RABEP2, RALGDS, RALGPS1, RANBP17, RAP1GAP2, RARS2, RBM24, RBM45, RCAN2, RCHY1, RERE, RERG, RHOC, RIC1, RPA1, RTN2, RUNX1, RUVBL1, SAMD9, SCUBE2, SEBOX, SERPINB7, SH3RF3, SHD, SIGIRR, SIPA1, SLC11A2, SLC13A4, SLC22A23, SLC27A1, SLC2A9, SLC37A1, SLC41A1, SLC6A15, SLC6A6, SLC7A9, SLC8A1, SLC8A2, SLFN5, SLIT2, SMCO4, SMG6, SMG7, SNED1, SNX29, SOCS5, SORBS2, SORCS1, SP7, SPATA6, SPATS2, SPIRE2, SPMIP8, SPNS3, SSH3, ST6GALNAC2, STAR, STAU2, STMN4, STON2, STX5, SUFU, SUGP1, SWT1, SYBU, TBC1D16, TBC1D22A, TBX3, TCEA2, TCF3, TEDC1, TFIP11, THBS3, TIMP2, TIPE3, TM7SF2, TMED10, TMEM132D, TMIGD2, TNFAIP2, TNFRSF1A, TNIK, TOR4A, TRAPPC1, TRAPPC5, TRDN, TRIM26, TRIOBP, TRNT1, TRPM5, TRPV3, TRRAP, TSPAN14, TSPAN4, TTYH2, TUBA1A, TUBGCP6, TUT1, TYMP, UACA, UBAC2, UBQLNL, UNC5A, UNKL, UPK1A, UPP1, USP24, USP47, VEGFA, VOPP1, VPS4A, WDR55, WDR62, WFDC11, WNT6, WNT9A, ZBED4, ZBTB17, ZBTB20, ZBTB46, ZC3H3, ZC3HAV1, ZEB2, ZFHX4, ZFPM1, ZFYVE28, ZMIZ1, ZNF366, ZNF574, ZNF771, ZNF775
